Source: Rummagene, which extracts columns of genes from supplementary tables. Genes are given as human symbols even where the study used another organism, and not in the table's order.

Genes (12): ATP1B1, ATP6V0C, ATP6V1G2, NEUROD2, SCN2B, SCN4B, SLC1A2, SLC26A1, SLC30A3, SLC4A3, SLCO4A1, STMN2
Column: fonc-02-00053.nxml--Representative_genes
Caption: were mostly related to two main biological processes: neuronal phenotype and ion transport (Table **3**)  Statistically significant biological processes, associated to the downregulated genes only, represented by DE GO terms in our cohort of glioma samplesKCNMA1 (variant 1)SLC1A2SCN2BSCN4BNEUROD2STMN2CACN2D2ATP1B1SLC30A3ATP6V1G2ATP6V0CSLC26A1SLCO4A1SLC4A3

Genes (1686): ABCA1, ABCA2, ABCC3, ABCC5, ABCC6, ABCC8, ABCD1, ABHD17A, ABI3, ABLIM1, ABLIM2, ACBD4, ACOT7, ACP5, ACTL6A, ACTR3B, ACYP1, ADAM11, ADAM12, ADAM28, ADAM9, ADAMTS2, ADAMTSL1, ADAP2, ADARB1, ADGRE1, ADIRF, ADK, ADORA2A, ADRA1B, AEBP1, AFF1, AGAP3, AGBL3, AGPAT4, AGT, AHCYL1, AHR, AIF1, AIFM2, AIFM3, AJUBA, AK5, ALDH4A1, ALDOA, ALDOC, ALOX5AP, ALPK1, ALPK2, AMER2, ANG, ANK1, ANKK1, ANO6, ANTXR1, ANTXR2, ANXA1, ANXA2, ANXA5, AP2A2, AP3B2, AP3M1, APBA2, APBB1, APC2, APCDD1L, APEX2, APLP1, APOBEC3G, APOBR, APOC1, APP, AQP1, AQP2, ARF3, ARHGAP17, ARHGAP18, ARHGAP33, ARHGDIB, ARHGDIG, ARHGEF4, ARL1, ARL6IP1, ARPC1B, ARPP19, ARPP21, ARSJ, ASAH1, ASCC3, ASGR1, ASIC2, ASPHD1, ASRGL1, ATCAY, ATL1, ATP1B1, ATP2B3, ATP4A, ATP6V0A1, ATP6V0C, ATP6V0E1, ATP6V1G2, ATP9A, ATRNL1, AXL, B2M, B3GAT1, B3GNT5, B4GALNT4, B9D1, BAALC, BACE2, BAIAP2, BAMBI, BATF, BAX, BAZ1A, BBC3, BCAM, BCAN, BCAS1, BCL11A, BCL2, BCL2A1, BCL2L1, BCL3, BCR, BDH1, BEX1, BEX2, BEX5, BHLHA15, BHLHE23, BID, BIN1, BIRC5, BLOC1S2, BMERB1, BMF, BMP8A, BNC2, BNIP2, BOK, BOLA3, BRSK2, BSN, BSPRY, BST1, BST2, BTG3, BTK, BTN3A2, C11orf58, C14orf119, C14orf132, C18orf21, C1QA, C1QB, C1QC, C1QL1, C1QTNF4, C1S, C1orf56, C2, C21orf58, C6orf62, CA10, CA11, CA14, CABP1, CACNA1E, CACNA1I, CACNA2D2, CACNB1, CACNB3, CALB1, CALB2, CALHM2, CALM3, CALN1, CALR, CALU, CALY, CAMK1D, CAMK1G, CAMK2G, CAMK2N1, CAMKK1, CAMKK2, CAMTA1, CANX, CAP2, CAPG, CAPN2, CAPN3, CARTPT, CASKIN1, CASP1, CASP4, CASP5, CASP6, CASP7, CAST, CAT, CATSPER2, CAV1, CAV2, CAVIN1, CBFA2T3, CBX7, CCDC102B, CCDC177, CCDC50, CCK, CCL2, CCL3, CCL3L3, CCL4, CCN2, CCNB2, CCND1, CCNG1, CCNI, CCR1, CCR5, CCRL2, CCSAP, CD109, CD14, CD163, CD164, CD19, CD2, CD200, CD300A, CD300C, CD302, CD33, CD44, CD46, CD48, CD53, CD58, CD59, CD68, CD74, CD99L2, CDC42, CDC42EP1, CDC42EP5, CDC42SE1, CDCA2, CDH11, CDH15, CDH18, CDH22, CDH24, CDH7, CDK4, CDK5RAP3, CDKL5, CDKN1A, CDKN1B, CDKN1C, CDKN2A, CDKN2B, CDKN2D, CDR2L, CDV3, CEBPA, CEBPB, CEBPE, CELF3, CELF4, CELSR3, CEND1, CENPF, CENPU, CENPW, CEP170B, CEP78, CFAP65, CFB, CFD, CFDP1, CFI, CGAS, CHAC1, CHCHD10, CHGA, CHGB, CHI3L1, CHI3L2, CHN1, CHRD, CHST11, CHST14, CIT, CKB, CKLF, CKMT1B, CLDN23, CLDN5, CLDND1, CLEC2B, CLEC4A, CLEC4E, CLEC4G, CLEC4M, CLIC1, CLIC4, CLIP3, CLSTN1, CLTB, CMIP, CMTM3, CMTM5, CMTM6, CNDP1, CNP, CNTN2, CNTNAP2, CNTNAP5, COL12A1, COL1A1, COL1A2, COL4A2, COL5A1, COL6A1, COL8A1, COLEC12, COLGALT1, COP1, CORO1C, CORO6, CORT, COTL1, COX4I1, COX6A2, COX6B2, COX7A1, COXFA4, COXFA4L3, CPE, CPEB1, CPNE5, CPNE6, CPSF2, CPVL, CREB3L1, CREG1, CREG2, CREM, CRHR1, CRTAC1, CRTAM, CRTC1, CRY2, CSDE1, CSF2RA, CSTA, CTAGE4, CTDSP1, CTHRC1, CTIF, CTNND2, CTSB, CTSC, CTSK, CTSS, CTSZ, CUL3, CXCL12, CXCL14, CXCL16, CXCL2, CXCR4, CXorf38, CYB561A3, CYB561D1, CYB5R3, CYBB, CYFIP1, CYFIP2, CYP1A2, CYP1B1, CYP2J2, CYP4X1, CYTH4, CYTIP, DAB2IP, DAO, DARS2, DBNDD2, DCAF10, DCAF13, DCBLD2, DCLK1, DCP1B, DDAH2, DDR1, DDX18, DENND2D, DERL3, DGKB, DGKD, DIRAS1, DIRAS2, DISP2, DKK1, DLAT, DLG2, DLG3, DLG4, DNAAF2, DNAJA4, DNAJB2, DNAJC10, DNAJC27, DNAJC4, DNALI1, DNASE2, DNM1, DNM3, DOCK2, DOCK8, DOK1, DOK6, DOK7, DPH2, DPH3, DPP6, DPYSL2, DRC11, DRC9, DRD4, DTL, DTNB, DTWD1, DTYMK, DUOX2, DUSP26, DUSP8, DUX4, DYNC1H1, DYNC1I1, DYNLT1, DYSF, EBI3, ECE2, EEF1A1, EEF1A2, EFEMP2, EFTUD2, EGFL7, EGR2, EHD2, EHD4, EIF4A1, EIF4A3, EIF4E2, ELAVL1, ELAVL4, ELF4, ELMO1, ELMOD1, ELN, ELOA, EMD, EMILIN1, EMILIN2, EML4, EMP1, EMP3, EMX1, EN2, ENC1, ENG, ENO2, ENOSF1, ENPP1, ENPP2, EPC1, EPHB6, ERAP2, ERBB2, ERC2, ERGIC1, ERMN, ETF1, ETNPPL, ETS1, EVA1B, EVI2B, EVL, EVPL, EVX1, EXPH5, F2R, F5, FA2H, FADD, FAIM2, FAM107A, FAM111A, FAM131A, FAM131C, FAM13A, FAM20A, FAM241B, FAM43B, FAP, FAS, FASTKD3, FBLIM1, FBLN5, FBN1, FBP1, FBXL16, FBXL17, FBXO17, FBXO2, FBXO41, FBXO44, FBXW7, FCER1G, FCGRT, FCRLB, FEZ1, FGF13, FGF2, FGFR2, FGFR3, FHIT, FKBP10, FKBP9, FLNA, FN1, FNDC3B, FNDC5, FOLH1, FOXD1, FOXE1, FOXG1, FOXQ1, FOXRED2, FRMPD2, FST, FTL, FUCA1, FUOM, FUT1, FXR1, FXYD5, FXYD6, FYCO1, FZD2, G0S2, GABARAPL1, GABRB1, GABRD, GABRG2, GAD2, GALNT1, GALNT10, GALNT14, GALNT3, GALNT9, GALR3, GARNL3, GBA1, GBE1, GBP2, GBP3, GDAP1L1, GDF15, GDI1, GEM, GFAP, GFOD1, GFRA2, GGTLC1, GH2, GIMAP2, GIPR, GJB1, GJC1, GJC2, GLB1, GLCCI1, GLIPR1, GLIS3, GLS, GLT1D1, GM2A, GMIP, GMPPA, GNA11, GNAI3, GNAZ, GNB4, GNG13, GNG3, GNG7, GOLM1, GOT1, GP1BB, GPM6A, GPNMB, GPR150, GPR153, GPR158, GPR162, GPR183, GPR34, GPR37, GPR78, GPRASP1, GPX7, GRID2, GRIN1, GRIN2C, GRIN2D, GRM1, GRN, GSC, GSDME, GSTM5, GUCA2B, GXYLT1, GZMA, GZMH, H2AB2, H2BC12, H4C13, H4C2, H4C3, HACD4, HAPLN2, HAPLN4, HAVCR2, HBB, HBEGF, HCN2, HCN4, HDAC1, HDAC5, HERC5, HES1, HES7, HEXB, HHATL, HID1, HIF1A, HIGD1B, HIPK1, HIVEP2, HK2, HLA-A, HLA-C, HLA-DMA, HLA-DMB, HLA-DOA, HLA-DPA1, HLA-DPB1, HLA-DQB1, HLA-DQB2, HLA-DRA, HLA-DRB1, HLA-DRB3, HLA-DRB4, HLA-DRB5, HLA-F, HLA-G, HMGN1, HMGN4, HMMR, HMOX1, HNMT, HOXA3, HOXB2, HOXB7, HPCAL1, HR, HRK, HS2ST1, HS6ST3, HSD11B1, HSPA12A, HSPA2, HSPA4, HSPA5, HTR2A, ICAM1, ICAM5, ICE2, ID4, IDH1, IER3, IER3IP1, IER5, IFI16, IFI30, IFI44, IFITM5, IFNAR1, IGF2BP3, IGFBP1, IGFBP3, IGFBP5, IGSF21, IGSF6, IKBIP, IL10, IL10RA, IL10RB, IL13RA1, IL18, IL1B, IL1RAP, IL21R, IL4I1, ILDR1, IMPACT, INA, INHBA, INPP5A, INPP5F, IQGAP1, IRX3, IRX4, ITGA11, ITGA3, ITGA5, ITGB1, ITGB2, ITGB3, ITGB3BP, ITGB5, ITPK1, ITPKA, ITPR1, JAG1, JAGN1, JPH3, JUN, KALRN, KBTBD11, KCNA2, KCNB1, KCNC1, KCNC2, KCNC3, KCND2, KCNH3, KCNJ12, KCNK1, KCNK12, KCNMA1, KCNMB4, KCNN2, KCNQ1, KCNS1, KCTD10, KCTD16, KDELR2, KDELR3, KDM6A, KIAA0513, KIAA1549L, KIF1A, KIF1B, KIF21A, KIF5A, KIF5C, KIFC2, KIN, KISS1, KIT, KLF10, KLF16, KLHDC7B, KLHDC9, KLHL3, KLHL5, KLHL6, KLK3, KMT2C, KRT19, KRT31, KRT81, KRTAP10-10, KRTAP2-1, KRTAP2-4, KRTAP4-1, KRTAP4-7, KYNU, L3MBTL3, LACTB, LAMB1, LAMP5, LAPTM5, LAT2, LBH, LBX1, LCE1C, LCE1D, LCE1F, LCE3E, LCE5A, LCK, LCP1, LDHA, LFNG, LGALS3, LGI1, LGI3, LGI4, LHB, LHFPL2, LHFPL4, LHPP, LHX1, LHX2, LHX6, LILRA6, LILRB2, LILRB3, LIMS1, LIN7B, LIPE, LMAN1L, LMO3, LMTK1, LOC389831, LONRF2, LOX, LOXL1, LOXL2, LOXL3, LPAR6, LPCAT2, LPXN, LRFN2, LRG1, LRMDA, LRP1, LRP10, LRP3, LRRC25, LRRC73, LRRFIP1, LRRFIP2, LSM8, LSP1, LST1, LTBP1, LTBP2, LTBR, LUM, LY6H, LY86, LY96, LYNX1, LYPD1, LYPD3, LYZ, LZTFL1, MACF1, MAD2L1, MAFB, MAG, MAGI1, MAGOH, MAL, MAL2, MAN2B1, MAP1A, MAP2K3, MAP3K10, MAP3K14, MAP3K9, MAP6D1, MAP7, MAPK11, MAPK1IP1L, MAPK4, MAPKBP1, MAPRE1, MAPT, MARVELD1, MAS1L, MAST1, MATN2, MBD2, MBD6, MCF2L, MCTP1, MCUB, MDGA1, MED13L, MEF2B, MERTK, METTL21A, MEX3D, MFNG, MFSD1, MGAT4A, MGAT5B, MIA, MICA, MICAL2, MICU3, MIDEAS, MIMS2, MLLT11, MLXIPL, MMP1, MMP14, MMP19, MMP2, MMP9, MNDA, MOB1A, MOCOS, MOG, MPEG1, MPP3, MPPED1, MPZL1, MR1, MRPL35, MRPL50, MRTFB, MS4A4A, MS4A7, MSN, MSR1, MT3, MTCL1, MTDH, MTHFD2, MTMR11, MTURN, MX2, MXRA8, MYC, MYCBP, MYD88, MYH11, MYH14, MYH9, MYL6, MYOF, MYRF, MYT1L, NABP1, NACC2, NAMPT, NAP1L2, NAP1L3, NAP1L5, NAPSA, NAT1, NAV3, NBEA, NCDN, NCF1, NCF2, NCF4, NCKAP1L, NCOA7, NCSTN, NDC1, NDC80, NDOR1, NDRG2, NDRG4, NDST3, NDUFB10, NDUFS3, NECAP2, NECTIN1, NEDD4L, NEFH, NEFL, NEFM, NELL1, NELL2, NES, NEURL1, NEUROD2, NFATC1, NFATC3, NFE2L1, NFKBIZ, NGEF, NIBAN2, NIFK, NIPA2, NIPAL3, NKAIN1, NKD2, NKX1-2, NKX6-2, NLRC4, NMI, NMNAT2, NNAT, NNMT, NOC3L, NOL4, NOS3, NOTCH2, NPAS3, NPL, NPM1, NPM2, NPTX1, NPY, NR3C1, NREP, NRGN, NRIP3, NRN1, NRP1, NRP2, NRXN2, NRXN3, NSD2, NSF, NSG2, NT5C2, NT5E, NTN1, NTRK3, NTSR2, NUAK1, NUDT4, NUDT5, NUP160, NUP37, OASL, OGDHL, OGFRL1, OIP5, OLFM1, OLFML2B, OLFML3, OLR1, OPALIN, OPCML, OR10A5, OR2H1, OR7C2, ORAI1, OSBPL1A, OSM, OSTC, OTUD7A, OXCT2, OXR1, P2RY6, P3H1, P3H2, P4HA1, P4HA2, P4HA3, P4HB, PACSIN1, PAIP1, PAK6, PALLD, PALM, PAPSS2, PAQR6, PARD6G, PARP10, PARP4, PARP9, PAX1, PAX4, PAX6, PAXIP1, PBDC1, PBK, PCDH8, PCDHGA7, PCNA, PCNX2, PCOLCE2, PCP2, PCP4, PCSK1N, PDCD6IP, PDE1B, PDE2A, PDE4C, PDGFC, PDGFRA, PDIA2, PDIA4, PDIA5, PDIA6, PDK2, PDLIM7, PDPN, PDXP, PDZD7, PDZRN3, PELI3, PFKL, PFKP, PGAP4, PGBD3, PGD, PGM2, PGM2L1, PGM3, PGPEP1, PHACTR3, PHLDA1, PHLDA2, PHOX2A, PHYHIP, PHYHIPL, PI4KA, PIM1, PIMREG, PIP4K2A, PIP5K1C, PKIB, PKN2, PLA2G4A, PLA2G4B, PLA2G7, PLAT, PLAU, PLAUR, PLCB1, PLCB4, PLCH2, PLEK, PLEK2, PLEKHA1, PLEKHA4, PLEKHA6, PLEKHG2, PLIN2, PLK3, PLOD2, PLP1, PLPP2, PLXNB2, PMAIP1, PMM2, PNMA3, PNMA5, POGLUT2, POLD2, PPFIA4, PPIB, PPIC, PPIL4, PPM1M, PPP1R14A, PPP1R14B, PPP1R16B, PPP1R17, PPP1R18, PPP1R1B, PPP1R3F, PPP1R9A, PPP2R2B, PPP2R2C, PPP2R5B, PPP3CA, PQBP1, PRDM2, PRDX4, PREPL, PRG2, PRKAR1B, PRKCB, PRKCE, PRKCZ, PRKD3, PRNP, PROCR, PROS1, PRR11, PRR5, PRR7, PRRT2, PRSS2, PRSS23, PSD3, PSKH1, PSMB8, PSMB9, PSORS1C1, PSORS1C2, PTAFR, PTGDS, PTGER2, PTGER4, PTGS1, PTK2B, PTK7, PTPN12, PTPN6, PTPRC, PTPRE, PTPRR, PTPRT, PTTG1, PTX3, PUM3, PURA, PUS7, PVALB, PXDN, PXN, PYGL, QDPR, QSOX1, QTRT2, RAB11FIP4, RAB13, RAB15, RAB18, RAB26, RAB31, RAB32, RAB33A, RAB37, RAB6B, RAB8B, RABGEF1, RAC2, RAD50, RAD51, RAI14, RALGAPA2, RANBP9, RASGEF1A, RASGRP1, RASL10A, RB1, RBBP8, RBFOX1, RBM3, RBMS1, RBP4, RCAN2, RCN1, RCOR2, RDH10, RDX, REEP2, REEP3, REEP5, RELB, RELL2, REST, RGCC, RGS1, RGS11, RGS4, RHBDL1, RHOA, RHOH, RHOQ, RIMS2, RIMS3, RIN1, RIN2, RIPK1, RIPK2, RIT1, RMDN2, RMND5A, RNASE6, RNASET2, RND3, RNF112, RNF13, RNF175, RNF220, RNF41, RNPS1, RORA, RORB, RP2, RPL28, RPL39, RPLP0, RPN2, RPRML, RPS2, RPS27L, RPS6KA5, RSF1, RSU1, RTN1, RTN3, RTN4R, RTN4RL1, RTP4, RUFY2, RUNDC3A, RUNX1, RUNX1T1, RUNX2, RUNX3, RUSC2, RYR2, S100A10, S100A11, S100A16, S100A2, S100A3, S100A4, S100A6, S100A9, S1PR5, SAMD4A, SAMD9, SAMD9L, SAMSN1, SAPCD1, SAT1, SATB1, SCAMP5, SCG5, SCGN, SCN2B, SCN4B, SCP2, SCRT2, SDC2, SEC22A, SEC31A, SEC61A1, SEC61B, SECTM1, SEH1L, SELPLG, SEMA3B, SEMA4D, SERP1, SERP2, SERPINB6, SERPINB8, SERPINE1, SERPINE2, SERPINH1, SERPINI1, SEZ6L, SEZ6L2, SF3A2, SFI1, SFRP1, SFRP4, SFTPC, SFXN4, SGSM1, SH2B3, SH2D5, SH3D19, SH3GL3, SH3GLB1, SHC1, SHC3, SHCBP1, SIN3B, SLAMF7, SLAMF8, SLAMF9, SLC15A3, SLC16A11, SLC16A3, SLC17A6, SLC17A7, SLC1A2, SLC25A12, SLC25A22, SLC25A23, SLC25A24, SLC25A4, SLC26A1, SLC2A13, SLC30A3, SLC31A1, SLC32A1, SLC35C1, SLC35F3, SLC38A6, SLC40A1, SLC43A3, SLC45A3, SLC4A3, SLC4A7, SLC5A11, SLC60A1, SLC61A1, SLC6A6, SLC7A6OS, SLC7A7, SLC8A2, SLCO2B1, SLCO4A1, SLITRK4, SMAD3, SMARCC2, SMARCE1, SMC4, SMC6, SMIM3, SMIM7, SNAP23, SNAPC1, SNCA, SNCB, SNCG, SNPH, SNRPN, SNTA1, SNURF, SOAT1, SOCS2, SOWAHA, SOX11, SOX3, SP100, SP110, SP5, SPARC, SPARCL1, SPCS3, SPDL1, SPHK1, SPINT2, SPMIP6, SPN, SPOCD1, SPOCK1, SPPL2A, SPPL2B, SPRR1A, SPTB, SPTBN4, SQOR, SRPX, SRPX2, SSR2, SSR3, SSTR2, ST18, ST3GAL6, STAB1, STAC2, STAT1, STK16, STK17A, STMN1, STMN2, STMN3, STMN4, STOX2, STRBP, STX1A, STX4, STXBP1, STXBP5L, SULF1, SULT4A1, SUMF1, SUMF2, SV2C, SYK, SYN1, SYNC, SYNE4, SYNGR1, SYNGR3, SYNGR4, SYNPO, SYP, SYT12, SYT13, SYT3, SYT5, SYT9, SYTL3, TAFA5, TAGAP, TAGLN3, TANK, TAP1, TBC1D10C, TBXA2R, TCEAL2, TCERG1L, TCF12, TCF3, TCIRG1, TDRD10, TEF, TEP1, TESC, TF, TFAM, TFPI, TGFB1, TGFBI, THBD, THBS1, THEM5, THRA, THY1, TIA1, TIAM2, TICRR, TIMP1, TIMP2, TIMP3, TIPE2, TLCD3B, TLE2, TLE5, TLR2, TLR4, TM4SF1, TMBIM6, TMCC2, TMCO1, TMCO4, TMED9, TMEM123, TMEM125, TMEM130, TMEM138, TMEM140, TMEM145, TMEM151A, TMEM158, TMEM176A, TMEM187, TMEM25, TMEM35A, TMEM45A, TMLHE, TMX3, TNC, TNFAIP2, TNFAIP6, TNFAIP8, TNFRSF10B, TNFRSF11B, TNFRSF12A, TNFRSF19, TNFRSF1A, TNFRSF25, TNFSF13B, TNK2, TP53I13, TP53I3, TPD52, TPM1, TPM4, TPSG1, TPT1, TRAM2, TREM2, TRIM10, TRIM2, TRIM22, TRIM35, TRIM47, TRIM6, TRIOBP, TRIP11, TRMT10C, TRPM3, TSPAN10, TSPAN4, TSPAN5, TSPAN6, TSPAN7, TSPOAP1, TSPYL2, TSPYL4, TTC7B, TTC9B, TTR, TTYH1, TUBA1C, TUBA4A, TUBA8, TUBB2A, TUBB6, TXNDC12, TYMS, TYROBP, UBD, UBE2C, UBE2D3, UBE2J1, UBE2O, UBR7, UCHL1, UCP2, UGDH, UGGT1, UMPS, USP11, USP33, UTS2R, VAMP2, VAMP8, VANGL1, VASP, VAT1, VAV1, VCAM1, VCL, VDR, VEGFA, VIM, VMO1, VMP1, VNN2, VSNL1, VSTM2L, VWF, VXN, WASF1, WASHC4, WDFY4, WDHD1, WDR1, WIPF1, WLS, WNT5A, WNT6, WTAP, WWTR1, XCR1, XPR1, XYLT2, YAP1, YBX1, YBX3, YPEL4, YWHAZ, ZBTB16, ZBTB7A, ZC3H12A, ZC3HAV1, ZDHHC11, ZDHHC8, ZFPM1, ZFPM2, ZFTRAF1, ZFYVE28, ZIC1, ZIC4, ZMAT4, ZMYM6, ZNF142, ZNF217, ZNF331, ZNF365, ZNF436, ZNF446, ZNF467, ZNF469, ZNF480, ZNF488, ZNF521, ZNF540, ZNF579, ZNF700, ZPR1, ZSCAN10
Column: Table2.XLS-MatrixDe_qval_0_01_Fold4_Ok_txt-GENE_SYMBOL
Caption: genes are significantly associated to 43 groups (called “terms”) of potential functional distinction (Table **S2**)  Functional annotation analyses (FAA) from all DE genes. FAA performed using NIH-DAVID software (version 6.7, http://david.abcc.ncifcrf.gov/) on all the DE genes reported in Table S1 in Supplementary Material. We used the parameter GOTERM_BP_FAT, with the significance p-value threshold set <0.01, with Bonferroni correction  Click here for additional data file

Genes (65): ABCA1, ABCA2, ABCC3, ABCC5, ABCC6, ABCC8, ABCD1, ANXA1, ANXA2, ANXA5, ATP1B1, ATP2B3, ATP4A, ATP6V0A1, ATP6V0C, ATP6V0E1, ATP6V1G2, ATP9A, CACNA1E, CACNA1I, CACNA2D2, CACNB1, CACNB3, KCNA2, KCNB1, KCNC1, KCNC2, KCNC3, KCND2, KCNH3, KCNJ12, KCNK1, KCNK12, KCNMA1, KCNMB4, KCNN2, KCNQ1, KCNS1, SCN2B, SCN4B, SLC15A3, SLC16A11, SLC16A3, SLC17A6, SLC17A7, SLC1A2, SLC25A12, SLC25A22, SLC25A4, SLC26A1, SLC2A13, SLC30A3, SLC31A1, SLC32A1, SLC35C1, SLC35F3, SLC38A6, SLC40A1, SLC4A3, SLC4A7, SLC6A6, SLC7A7, SLC8A2, SLCO2B1, SLCO4A1
Column: Table1.XLS-CanaliTrasportatoriDE_txt-GENE_SYMBOL
Caption: are shown in a cluster diagram in Figure 2 and are listed in Table **S1**  Gene differentially expressed (DE) in gliomas compared to normal brain. About 2284 DE genes identified by One Sample t-test with a p-value < 0.01, fold change ≥4, and Bonferroni correction  Click here for additional data file

Paper: PMC3362739
